Paper: PMC8996410
Source: Rummagene, which extracts columns of genes from supplementary tables. Genes are given as human symbols even where the study used another organism, and not in the table's order.

Column: 12943_2021_Article_1434.nxml--Target
Caption: the immune-checkpoint inhibitors are new therapeutics that relieve immunosuppression and enable immune-mediated tumor clearance [22**4**]  The structures of PROTAC molecules targeting cancer immune evasion or inflammation. (red: POI ligand; yellow: E3 ligand)FKBP12HPK1IDO1IKZF1/3IRAK4ITKJAKLin28PRC2PRMT5Rpn13SHP2TBK1
Genes (5): BSG BTK CD274 PDE4A STAT3

Column: 12943_2021_Article_1434.nxml--Target_1
Genes (8): FKBP1A IDO1 IRAK4 ITK MAP4K1 PRMT5 PTPN11 TBK1
